Gene lists read by software from the paper's tables and supplementary files (Rummagene). Names were converted to human gene symbols, whatever the organism studied; row order is not kept.

Genes (313): ABCC6, ABHD17C, ACO1, ADK, AFAP1L2, AIM2, AK4, AK7, AK9, AKR1C1, AKR1C3, AKTIP, ALDH16A1, ALX3, ANKRD53, ANKRD65, ANXA1, ANXA8L1, APTX, AQP5, ARHGAP40, ARHGAP42, ARHGAP44, ARHGEF19, ARSA, ASNS, ASNSD1, ASRGL1, ATAD2, ATP10A, ATP1B1, ATP2C2, ATP6V1B1, B3GNT9, BCAR3, BCAS1, BCL11A, BEND5, BOP1, BRD7, BYSL, C18orf54, CABP4, CAPN13, CAPN8, CAV1, CBY2, CCAR2, CCDC51, CCNA1, CCNJL, CD274, CDC42EP3, CDKN2A, CDV3, CEACAM6, CENPS-CORT, CFAP221, CGGBP1, CGREF1, CHAD, CHL1, CHRD, CHST3, CIMIP2C, CLCNKB, CLDN12, CLDN6, CLIC6, CLIP4, CMSS1, CNGA1, COL4A4, COL6A5, COL9A2, COPE, COX20, COXFA4L3, CPNE4, CPNE7, CRACDL, CST5, CTNNAL1, CUTA, CYP39A1, CYRIB, DACT2, DEPDC1B, DIXDC1, DMAP1, DMKN, DNALI1, DPPA3, DYSF, E2F5, EDA, EFEMP1, EFHC2, EGR3, EGR4, EHMT2, EIF5A, ELN, ELOC, EMC10, ENTR1, ERN2, ERVMER34-1, F12, FAM216A, FAM3B, FASTKD1, FBL, FBLN5, FHOD3, FOLR1, FOSL1, FXR1, GABARAPL2, GBE1, GCLM, GCNT2, GDE1, GGT6, GINS3, GLG1, GLUD2, GNGT1, GNLY, GNPTG, GOLGA6L9, GPAT3, HIF1A, HMGB2, HOXB8, HSD11B2, IGFALS, IGSF3, IL10, ILKAP, IMPDH2, INTS13, IPO4, IRAK2, JMJD7, KIF1A, KIT, KLF6, KLHDC9, LDLRAD2, LETMD1, LFNG, LRRC31, LRRIQ4, LTF, LZTR1, LZTS3, M1AP, MAP10, MAP7D3, MATR3, MBNL1, METTL8, MFSD6L, MME, MOCOS, MRPL52, MTA1, MTHFD1, MYBBP1A, MYCN, NCAPD2, NCMAP, NCOA1, NEDD4L, NEIL1, NME1, NMU, NPM1, NRP2, NTAN1, NUPR2, NYAP2, OFD1, OPTN, OTUD6B, PA2G4, PABIR2, PABPC1, PAICS, PALMD, PARVB, PHEX, PIN4, PITX1, PKM, PLEKHA5, PLEKHD1, PLEKHG5, PLS3, PMAIP1, PNMA1, POLR3A, POLR3G, PPAT, PPIA, PPP1R3B, PPP2R2C, PRELID2, PRKAR1B, PRSS21, PTER, PTGR3, PUS7, PYGL, QKI, QTRT2, RABGEF1, RAD51, RAP1GAP, RAPGEF3, RBMS1, RGN, RGPD1, RGS20, RIMKLA, RIN1, RIPK2, RPE, RPL12, RPL17, RPL22L1, RPL23A, RSL1D1, RUNX1, SACK1E, SBK1, SCN1B, SCUBE2, SEC22C, SEMA5A, SEPTIN9, SERPINB6, SET, SGSM1, SHMT2, SIK2, SLC15A2, SLC16A1, SLC20A2, SLC22A23, SLC28A3, SLC29A1, SLC35G2, SLC3A2, SLC43A1, SLC44A4, SLC67A1, SLC7A1, SMC2, SNX21, SORBS2, SPRY1, SPTB, SRD5A2, SRGN, ST6GALNAC1, STK32C, SYT1, TAF4B, TAP2, TBC1D19, TFAP4, TFEB, TIPARP, TM2D2, TMEM156, TMEM63A, TMEM8B, TMPRSS13, TMPRSS4, TNNC2, TNNT1, TNPO2, TNS4, TOP1MT, TOPBP1, TOX3, TPM1, TRIB1, TRMT10C, TSPYL5, TTLL12, TWNK, TXN, TXNRD1, TYW2, UBE2D4, UGDH, UGT1A9, VPS9D1, WDR72, WFDC2, XBP1, XRCC3, YBX1, YPEL1, ZC2HC1C, ZC3H8, ZDHHC16, ZNF154, ZNF385B, ZNF488
Column: 41467_2023_38335_MOESM3_ESM.xlsx-Figure_2c-target_symbol

Genes (118): ABCD4, ALDH3B2, ANKS3, B3GALT6, BCL11A, BICD2, BRD3, CALML4, CAPN10, CAPN15, CCL3L1, CENPT, CERK, CNNM3, COG8, COLGALT1, COQ4, CTNS, CUL7, CYBC1, DGCR2, DGKZ, DNAAF5, DRC11, EHMT2, ELAVL1, EMC1, EVI5L, FAAP100, FBXL19, FOXK2, GALNT2, GCN1, GOLGA3, GRAMD1A, HDGFL2, HM13, IFT140, INPP5E, INTS11, JRK, LARP1, LRP5, LRRC3, MEGF8, MEN1, MLLT1, MTA1, MTCL2, MTG2, MYO18A, NADK, NCDN, NCKAP1, NEURL4, NOTCH3, NUDCD3, NUP210, ORAI3, P3H1, PDF, PELP1, PIEZO1, PIK3R2, PKD1, POFUT1, POLRMT, PRMT9, RAI1, RALGDS, RAVER1, RBM48, RELL1, RGP1, RIMBP3, RNF123, RPAP1, RRP1, RRP12, SCAMP4, SCRIB, SERF1A, SERF1B, SGSM3, SH2B1, SHPK, SLC35E2B, SLIT1, SPN, STK11, SULT1A2, TAF6L, TBCD, TERF2, TFAP4, TNK2, TNPO2, TRAF2, TRMT1, U2AF2, UBE2O, UHRF1, ULK3, WDR6, WDTC1, ZBTB12, ZC3H7B, ZDHHC8, ZFTA, ZMYM3, ZNF282, ZNF324B, ZNF444, ZNF512B, ZNF710, ZNF74, ZNRF1, ZSWIM9
Column: 41467_2023_38335_MOESM3_ESM.xlsx-Figure_3c-target

Genes (1556): AATF, ADNP, ADNP2, AEBP1, AEBP2, AFF1, AFF3, AFF4, AHCTF1, AHR, AKNA, ALX1, ALX3, ANKRD1, ANKZF1, AP5Z1, AR, ARHGAP35, ARID3A, ARID4A, ARNT, ARNT2, ARX, ASCL1, ASCL2, ASH1L, ASH2L, ATF1, ATF2, ATF3, ATF4, ATF5, ATF6, ATF6B, ATF7, ATOH7, ATOH8, BACH1, BACH2, BARX1, BARX2, BATF, BATF2, BATF3, BAZ1A, BAZ1B, BAZ2A, BAZ2B, BBX, BCL11A, BCL11B, BCL3, BCL6, BCL6B, BCLAF1, BHLHE40, BHLHE41, BLZF1, BMAL1, BMAL2, BNC2, BPNT1, BPTF, BRD8, BRPF1, BTAF1, BTBD8, BUD31, CAMTA1, CARHSP1, CASZ1, CBFA2T2, CBFA2T3, CBFB, CBL, CBX2, CC2D1A, CCDC169, CDX1, CDX2, CEBPA, CEBPB, CEBPD, CEBPE, CEBPG, CEBPZ, CELF3, CERS2, CERS4, CERS5, CERS6, CGGBP1, CHAMP1, CHFR, CIC, CIRSR, CITED1, CITED2, CIZ1, CLOCK, CNBP, CNOT7, CNOT8, CREB1, CREB3, CREB3L1, CREB3L2, CREB3L4, CREB5, CREBBP, CREBL2, CREBRF, CREBZF, CREM, CRTC2, CRY1, CRY2, CSRNP1, CSRNP2, CSRNP3, CTBP1, CTBP2, CTCF, CTCFL, CTNNB1, CUX1, CXXC1, DACH1, DBP, DDIT3, DDN, DEAF1, DENND4A, DLX3, DLX4, DLX5, DLX6, DMAP1, DMBX1, DMRT2, DMRT3, DMRTA1, DMRTA2, DMRTC1, DMTF1, DNLZ, DRAP1, DZIP3, E2F1, E2F2, E2F3, E2F4, E2F5, E2F6, E2F7, E2F8, E4F1, EBF1, EBF2, EBF3, EBF4, ECSIT, EDF1, EGR1, EGR2, EGR3, EGR4, EHF, ELF1, ELF2, ELF3, ELF4, ELF5, ELK1, ELK3, ELK4, EMX1, EN2, ENO1, EOMES, EP300, EPAS1, ERF, ERG, ESR1, ESR2, ESRRA, ESRRB, ESRRG, ETS1, ETS2, ETV1, ETV2, ETV3, ETV4, ETV5, ETV6, ETV7, EWSR1, FBXW7, FIZ1, FLI1, FLYWCH1, FMNL2, FOS, FOSB, FOSL1, FOSL2, FOXA1, FOXA2, FOXA3, FOXB1, FOXC1, FOXC2, FOXD1, FOXD2, FOXD3, FOXD4, FOXE1, FOXE3, FOXF1, FOXF2, FOXH1, FOXJ1, FOXJ2, FOXJ3, FOXK1, FOXK2, FOXL1, FOXM1, FOXN1, FOXN2, FOXN3, FOXO1, FOXO3, FOXO4, FOXP1, FOXP2, FOXP3, FOXP4, FOXQ1, FOXS1, FUBP1, FUBP3, GABPA, GAS7, GATA1, GATA2, GATA3, GATA5, GATA6, GATAD1, GATAD2A, GATAD2B, GBX2, GCFC2, GCM1, GFI1, GFI1B, GLI1, GLI2, GLI3, GLI4, GLIS1, GLIS2, GLIS3, GMEB1, GON4L, GPBP1, GPBP1L1, GRHL1, GRHL2, GRHL3, GSC, GTF2F2, GTF2H2, GTF2H3, GTF2H4, GTF2I, GTF2IRD1, GTF2IRD2, GZF1, HAND1, HBP1, HCFC1, HCLS1, HDGF, HDX, HELZ, HES1, HES2, HES4, HES5, HES6, HESX1, HEY1, HEY2, HEYL, HHEX, HIC1, HIC2, HIF1A, HIF3A, HINFP, HIRA, HIVEP1, HIVEP2, HIVEP3, HLF, HLTF, HLX, HMBOX1, HMG20A, HMG20B, HMGA1, HMGA2, HMGB1, HMGB2, HMGB3, HMGN5, HMGXB4, HNF1A, HNF1B, HNF4A, HNF4G, HNRNPAB, HOMEZ, HOPX, HOXA1, HOXA10, HOXA13, HOXA2, HOXA3, HOXA4, HOXA5, HOXA6, HOXA7, HOXA9, HOXB13, HOXB2, HOXB3, HOXB4, HOXB5, HOXB6, HOXB7, HOXB8, HOXB9, HOXC10, HOXC11, HOXC13, HOXC5, HOXC8, HOXC9, HOXD1, HOXD10, HOXD11, HOXD3, HOXD4, HOXD8, HOXD9, HR, HSF1, HSF2, HSF4, ID1, ID3, IFI16, IFT57, IKZF1, IKZF2, IKZF3, IKZF4, IKZF5, ILF2, ILF3, INSM1, IRF1, IRF2, IRF3, IRF4, IRF5, IRF6, IRF7, IRF8, IRF9, IRX1, IRX2, IRX3, IRX5, ISL1, ISL2, JARID2, JAZF1, JDP2, JUN, JUNB, JUND, KAT7, KDM1A, KDM5A, KDM5B, KDM5C, KLF10, KLF11, KLF12, KLF13, KLF14, KLF15, KLF16, KLF2, KLF3, KLF4, KLF5, KLF6, KLF7, KLF8, KLF9, KMT2A, KMT2B, KNTC1, KRABD4, KRABD5, L3MBTL1, L3MBTL4, LCOR, LEF1, LHX2, LHX4, LHX5, LHX6, LHX9, LITAF, LMO1, LMO4, LMX1B, LTN1, LYL1, LZTFL1, LZTR1, LZTS1, MAF, MAFA, MAFB, MAFF, MAFG, MAFK, MAML3, MAX, MAZ, MBD1, MECOM, MECP2, MEF2A, MEF2B, MEF2C, MEF2D, MEIS1, MEIS2, MEIS3, MEOX1, MEOX2, MESP1, MESP2, MGA, MIDEAS, MIER1, MIER2, MIER3, MITF, MIXL1, MKX, MLLT10, MLX, MLXIP, MLXIPL, MNT, MNX1, MORC2, MORC3, MORC4, MRPL28, MRTFA, MRTFB, MSC, MSL3, MSRB2, MSS51, MSX1, MSX2, MTA1, MTA2, MTA3, MTF1, MTF2, MXD1, MXD3, MXD4, MYB, MYBL1, MYBL2, MYC, MYCN, MYEF2, MYNN, MYOCD, MYPOP, MYRF, MYT1, MZF1, NACC2, NANOG, NAT14, NCOR1, NFAT5, NFATC1, NFATC2, NFATC3, NFATC4, NFE2, NFE2L1, NFE2L2, NFE2L3, NFIA, NFIB, NFIC, NFIL3, NFIX, NFKB1, NFKB2, NFRKB, NFX1, NFXL1, NFYA, NFYB, NFYC, NHLH2, NKRF, NKX2-1, NKX2-3, NKX2-8, NKX3-1, NKX3-2, NKX6-1, NME2, NOAZFP, NOTCH1, NOTCH2, NOTCH3, NOTCH4, NPAS1, NPAS2, NPAS3, NR0B1, NR0B2, NR1D2, NR1H2, NR1H3, NR1I2, NR1I3, NR2C1, NR2C2, NR2E1, NR2F1, NR2F2, NR2F6, NR3C1, NR3C2, NR4A1, NR4A2, NR4A3, NR5A2, NR6A1, NRF1, NRK, NRL, NSD2, OGG1, OLIG1, ONECUT1, ONECUT2, OTX1, OVOL1, OVOL2, PA2G4, PATZ1, PAX5, PAX7, PAX8, PAX9, PAXBP1, PBX1, PBX2, PBX3, PBX4, PCGF2, PCGF6, PDX1, PER1, PER2, PFDN1, PGBD1, PGR, PHF1, PHF2, PHF20, PHF5A, PHTF1, PHTF2, PITX1, PITX2, PITX3, PKNOX1, PKNOX2, PLAG1, PLAGL1, PLAGL2, PML, POU2F1, POU2F2, POU2F3, POU3F1, POU3F2, POU4F1, POU4F3, POU5F1, POU6F1, POU6F2, PPARA, PPARD, PPARG, PRDM1, PRDM10, PRDM15, PRDM16, PRDM2, PRDM4, PRDM5, PRDM6, PRDM8, PREB, PRKN, PROX1, PROX2, PRRX1, PRRX2, PTTG1, PURA, PURB, RARA, RARB, RARG, RB1, RBAK, RBCK1, RBL1, RBL2, RBPJ, RC3H1, RC3H2, RCAN1, RCHY1, RCOR2, REL, RELA, RELB, RERE, REST, REXO4, RFX1, RFX2, RFX3, RFX5, RFX7, RFX8, RFXANK, RFXAP, RHOXF1, RLF, RNF141, RNF4, RNF6, RORA, RORB, RORC, RREB1, RUNX1, RUNX1T1, RUNX2, RUNX3, RXRA, RXRB, RXRG, SALL1, SALL2, SALL4, SARNP, SATB1, SATB2, SCAND1, SCMH1, SCML1, SCML2, SCYL1, SHOX2, SIM2, SIX1, SIX2, SIX3, SIX4, SIX5, SLC2A4RG, SLC30A9, SMAD1, SMAD2, SMAD3, SMAD4, SMAD5, SMAD6, SMAD7, SMAD9, SMARCA4, SMIM13, SNAI1, SNAI2, SNAI3, SNAPC2, SNAPC4, SNAPC5, SOHLH2, SOX11, SOX12, SOX13, SOX15, SOX17, SOX18, SOX2, SOX21, SOX30, SOX4, SOX5, SOX6, SOX7, SOX8, SOX9, SP1, SP100, SP140, SP2, SP3, SP4, SP5, SP6, SP8, SPDEF, SPEN, SPI1, SPIB, SREBF1, SREBF2, SRF, SRRM5, STAT1, STAT2, STAT3, STAT4, STAT5A, STAT5B, STAT6, STRN3, SUPT4H1, SUPT6H, TADA2A, TADA2B, TADA3, TAF10, TAF12, TAF13, TAF1B, TAF2, TAF4, TAF4B, TAF5, TAF5L, TAF6, TAF7, TAL1, TAL2, TARDBP, TBP, TBX1, TBX10, TBX15, TBX18, TBX19, TBX2, TBX21, TBX3, TBX4, TBX5, TBX6, TBXT, TCEAL1, TCEANC, TCEANC2, TCF12, TCF15, TCF19, TCF20, TCF21, TCF25, TCF3, TCF4, TCF7, TCF7L1, TCF7L2, TCFL5, TEAD1, TEAD2, TEAD3, TEAD4, TEF, TFAM, TFAP2A, TFAP2C, TFAP2D, TFAP2E, TFAP4, TFCP2, TFCP2L1, TFDP1, TFDP2, TFE3, TFEB, TFEC, TGIF1, TGIF2, THAP7, THRA, THRB, TLE4, TOX, TOX2, TOX3, TOX4, TP53, TP63, TP73, TRAFD1, TRERF1, TRIM22, TRIM25, TRIM27, TRIM28, TRIM29, TRPS1, TSC22D1, TSC22D2, TSC22D3, TSC22D4, TSHZ1, TSHZ2, TSHZ3, TSLIG1, TULP4, TUT4, TUT7, TWIST1, TWIST2, UBE2K, UBN1, UBP1, UHRF1, USF1, USF2, VAV1, VAX2, VDR, VENTX, VEZF1, VPS72, VSX1, WDHD1, WIZ, WNT5A, WT1, XBP1, YAP1, YBX1, YBX2, YBX3, YEATS4, YY1, YY2, ZBBX, ZBED1, ZBED2, ZBED3, ZBED4, ZBTB1, ZBTB10, ZBTB11, ZBTB12, ZBTB14, ZBTB16, ZBTB17, ZBTB18, ZBTB2, ZBTB20, ZBTB21, ZBTB22, ZBTB24, ZBTB25, ZBTB26, ZBTB3, ZBTB32, ZBTB33, ZBTB34, ZBTB35, ZBTB37, ZBTB38, ZBTB39, ZBTB4, ZBTB40, ZBTB41, ZBTB42, ZBTB43, ZBTB44, ZBTB45, ZBTB46, ZBTB47, ZBTB48, ZBTB49, ZBTB5, ZBTB6, ZBTB7A, ZBTB7B, ZBTB7C, ZC3H10, ZC3H11A, ZC3H12A, ZC3H12B, ZC3H12C, ZC3H13, ZC3H14, ZC3H15, ZC3H18, ZC3H3, ZC3H4, ZC3H6, ZC3H7A, ZC3H7B, ZC3H8, ZC3HAV1, ZC3HAV1L, ZC3HC1, ZC4H2, ZCCHC10, ZCCHC12, ZCCHC14, ZCCHC17, ZCCHC2, ZCCHC24, ZCCHC3, ZCCHC4, ZCCHC7, ZCCHC8, ZCCHC9, ZCRB1, ZCWPW1, ZCWPW2, ZDBF2, ZDHHC1, ZDHHC11, ZDHHC12, ZDHHC13, ZDHHC14, ZDHHC15, ZDHHC16, ZDHHC17, ZDHHC18, ZDHHC2, ZDHHC20, ZDHHC21, ZDHHC23, ZDHHC24, ZDHHC3, ZDHHC4, ZDHHC5, ZDHHC6, ZDHHC7, ZDHHC8, ZDHHC9, ZEB1, ZEB2, ZFAND1, ZFAND2A, ZFAND2B, ZFAND3, ZFAND5, ZFAND6, ZFAT, ZFC3H1, ZFHX2, ZFHX3, ZFHX4, ZFP1, ZFP14, ZFP2, ZFP28, ZFP3, ZFP30, ZFP36, ZFP36L1, ZFP36L2, ZFP37, ZFP41, ZFP42, ZFP57, ZFP62, ZFP64, ZFP69, ZFP69B, ZFP82, ZFP90, ZFPL1, ZFPM1, ZFPM2, ZFR, ZFR2, ZFX, ZFY, ZFYVE1, ZFYVE16, ZFYVE19, ZFYVE21, ZFYVE26, ZFYVE27, ZFYVE28, ZFYVE9, ZGLP1, ZGPAT, ZHX1, ZHX2, ZHX3, ZIC2, ZIK1, ZKSCAN1, ZKSCAN2, ZKSCAN3, ZKSCAN4, ZKSCAN5, ZKSCAN7, ZKSCAN8, ZMAT1, ZMAT2, ZMAT3, ZMAT4, ZMAT5, ZMIZ1, ZMIZ2, ZMYM1, ZMYM2, ZMYM3, ZMYM4, ZMYM5, ZMYM6, ZMYND10, ZMYND11, ZMYND12, ZMYND15, ZMYND19, ZMYND8, ZNF10, ZNF100, ZNF101, ZNF106, ZNF107, ZNF114, ZNF117, ZNF12, ZNF121, ZNF124, ZNF132, ZNF133, ZNF134, ZNF135, ZNF136, ZNF138, ZNF14, ZNF140, ZNF141, ZNF142, ZNF146, ZNF148, ZNF154, ZNF155, ZNF157, ZNF16, ZNF160, ZNF165, ZNF169, ZNF17, ZNF174, ZNF175, ZNF177, ZNF18, ZNF180, ZNF182, ZNF184, ZNF185, ZNF189, ZNF19, ZNF195, ZNF197, ZNF2, ZNF200, ZNF202, ZNF205, ZNF207, ZNF208, ZNF211, ZNF212, ZNF213, ZNF214, ZNF215, ZNF217, ZNF219, ZNF22, ZNF221, ZNF222, ZNF223, ZNF224, ZNF225, ZNF226, ZNF227, ZNF229, ZNF23, ZNF230, ZNF232, ZNF233, ZNF234, ZNF235, ZNF236, ZNF239, ZNF24, ZNF248, ZNF25, ZNF250, ZNF251, ZNF253, ZNF254, ZNF256, ZNF257, ZNF26, ZNF260, ZNF263, ZNF264, ZNF266, ZNF267, ZNF268, ZNF273, ZNF274, ZNF275, ZNF276, ZNF277, ZNF28, ZNF280B, ZNF280C, ZNF280D, ZNF281, ZNF282, ZNF283, ZNF284, ZNF285, ZNF286A, ZNF287, ZNF292, ZNF296, ZNF3, ZNF30, ZNF300, ZNF302, ZNF304, ZNF311, ZNF317, ZNF318, ZNF319, ZNF32, ZNF320, ZNF322, ZNF324, ZNF324B, ZNF326, ZNF329, ZNF331, ZNF333, ZNF334, ZNF335, ZNF337, ZNF33A, ZNF33B, ZNF34, ZNF341, ZNF343, ZNF345, ZNF346, ZNF347, ZNF35, ZNF350, ZNF354A, ZNF354B, ZNF354C, ZNF358, ZNF362, ZNF365, ZNF366, ZNF367, ZNF37A, ZNF382, ZNF383, ZNF384, ZNF385A, ZNF385B, ZNF385C, ZNF385D, ZNF391, ZNF394, ZNF395, ZNF396, ZNF397, ZNF398, ZNF404, ZNF407, ZNF408, ZNF41, ZNF410, ZNF414, ZNF415, ZNF416, ZNF417, ZNF418, ZNF419, ZNF420, ZNF423, ZNF426, ZNF428, ZNF429, ZNF43, ZNF430, ZNF432, ZNF436, ZNF438, ZNF439, ZNF44, ZNF440, ZNF441, ZNF442, ZNF443, ZNF444, ZNF445, ZNF446, ZNF449, ZNF45, ZNF451, ZNF454, ZNF460, ZNF461, ZNF462, ZNF467, ZNF468, ZNF469, ZNF470, ZNF471, ZNF473, ZNF474, ZNF48, ZNF480, ZNF483, ZNF484, ZNF485, ZNF486, ZNF488, ZNF490, ZNF491, ZNF492, ZNF493, ZNF496, ZNF497, ZNF500, ZNF501, ZNF502, ZNF503, ZNF506, ZNF507, ZNF510, ZNF511, ZNF512, ZNF512B, ZNF513, ZNF514, ZNF516, ZNF518A, ZNF518B, ZNF519, ZNF521, ZNF524, ZNF526, ZNF527, ZNF528, ZNF529, ZNF530, ZNF532, ZNF540, ZNF541, ZNF543, ZNF544, ZNF546, ZNF547, ZNF548, ZNF549, ZNF550, ZNF551, ZNF552, ZNF554, ZNF555, ZNF557, ZNF558, ZNF559, ZNF561, ZNF562, ZNF563, ZNF564, ZNF565, ZNF566, ZNF567, ZNF568, ZNF569, ZNF57, ZNF570, ZNF571, ZNF572, ZNF573, ZNF574, ZNF575, ZNF576, ZNF577, ZNF578, ZNF579, ZNF580, ZNF581, ZNF582, ZNF583, ZNF584, ZNF585A, ZNF585B, ZNF586, ZNF587, ZNF587B, ZNF589, ZNF592, ZNF593, ZNF594, ZNF595, ZNF596, ZNF597, ZNF598, ZNF599, ZNF600, ZNF605, ZNF606, ZNF607, ZNF608, ZNF609, ZNF611, ZNF613, ZNF614, ZNF615, ZNF616, ZNF618, ZNF619, ZNF621, ZNF622, ZNF623, ZNF624, ZNF625, ZNF626, ZNF627, ZNF628, ZNF629, ZNF630, ZNF638, ZNF639, ZNF641, ZNF644, ZNF646, ZNF649, ZNF652, ZNF653, ZNF654, ZNF655, ZNF658, ZNF660, ZNF662, ZNF664, ZNF665, ZNF667, ZNF668, ZNF669, ZNF670, ZNF671, ZNF672, ZNF674, ZNF675, ZNF677, ZNF678, ZNF680, ZNF681, ZNF682, ZNF683, ZNF684, ZNF687, ZNF688, ZNF689, ZNF691, ZNF692, ZNF695, ZNF696, ZNF697, ZNF699, ZNF7, ZNF70, ZNF700, ZNF701, ZNF703, ZNF704, ZNF706, ZNF707, ZNF708, ZNF709, ZNF71, ZNF710, ZNF711, ZNF713, ZNF717, ZNF718, ZNF726, ZNF74, ZNF740, ZNF746, ZNF747, ZNF750, ZNF75A, ZNF75D, ZNF76, ZNF761, ZNF763, ZNF764, ZNF765, ZNF766, ZNF768, ZNF77, ZNF770, ZNF771, ZNF772, ZNF773, ZNF775, ZNF776, ZNF777, ZNF778, ZNF780A, ZNF780B, ZNF782, ZNF784, ZNF785, ZNF786, ZNF787, ZNF789, ZNF79, ZNF790, ZNF791, ZNF792, ZNF793, ZNF8, ZNF80, ZNF800, ZNF804A, ZNF805, ZNF808, ZNF81, ZNF814, ZNF816, ZNF821, ZNF823, ZNF827, ZNF829, ZNF83, ZNF830, ZNF831, ZNF835, ZNF836, ZNF837, ZNF839, ZNF84, ZNF841, ZNF844, ZNF846, ZNF85, ZNF852, ZNF853, ZNF862, ZNF875, ZNF879, ZNF880, ZNF883, ZNF90, ZNF91, ZNF92, ZNF93, ZNFX1, ZNHIT1, ZNHIT2, ZNHIT3, ZNHIT6, ZRANB1, ZRANB2, ZRANB3, ZRSR2, ZSCAN1, ZSCAN16, ZSCAN18, ZSCAN2, ZSCAN20, ZSCAN21, ZSCAN22, ZSCAN23, ZSCAN25, ZSCAN26, ZSCAN29, ZSCAN30, ZSCAN31, ZSCAN32, ZSCAN4, ZSCAN5A, ZSCAN9, ZSWIM1, ZSWIM3, ZSWIM4, ZSWIM5, ZSWIM6, ZSWIM7, ZUP1, ZXDA, ZXDB, ZXDC, ZZEF1, ZZZ3
Column: 41467_2023_38335_MOESM3_ESM.xlsx-Figure_S5c-geneSymbol

Paper: PMC10160099
